Paper: PMC6330998
Gene lists read by software from the paper's tables and supplementary files (Rummagene). Names were converted to human gene symbols, whatever the organism studied; row order is not kept.

Column: Data_Sheet_2.xlsx-A_Female-Gene_names
Caption: AD for women and men in comparison to corresponding healthy controls, respectively (Supplementary Tables **S1A,B**)  Click here for additional data file
Genes (78): AGT, AHSG, ALCAM, APLP2, APOA4, APOE, APP, ATP6AP1, B4GAT1, BCAN, C1R, C2, C4B, C8A, CADM3, CADM4, CFH, CHGB, CHI3L1, CHL1, CLSTN1, CLU, CNTN2, CP, CPE, CRTAC1, CSF1R, CTBS, CTSL, DAG1, DKK3, EFEMP1, F12, F2, FCGR3A, FGFR1, FN1, GOT1, GSN, HPX, ICAM5, IGF2, IL6ST, ITIH4, ITIH5, LRG1, LRRC4B, LSAMP, LYVE1, MDH1, NCAM2, NECTIN1, NEGR1, NEO1, NRCAM, NRXN3, NTM, NTRK2, NUCB1, OGN, PCSK1N, PLTP, PRNP, QSOX1, RNASET2, SCG2, SERPINA3, SERPINA4, SERPINC1, SERPINF1, SERPINF2, SERPING1, SERPINI1, SPOCK1, THY1, TIMP1, TTR, VSTM2A

Column: Data_Sheet_2.xlsx-B_Male-Gene_names
Caption: AD for women and men in comparison to corresponding healthy controls, respectively (Supplementary Tables **S1A,B**)  Click here for additional data file
Genes (97): ADGRL1, AHSG, ALCAM, ALDOA, APLP1, APOA4, ATP6AP1, BCAN, C1QB, C1S, C6, C8A, C8G, CACNA2D1, CADM2, CADM4, CBLN4, CDH13, CDH2, CFD, CFH, CHGA, CHL1, CLEC3B, CLSTN3, CLU, COL1A1, COL1A2, CPQ, CRTAC1, CST3, DKK3, DNER, ENDOD1, ENPP2, EXTL2, F5, FBLN1, FN1, GPX3, HRG, IGFBP2, IGFBP7, IGSF8, ISLR, ITIH2, ITIH5, LGALS3BP, LSAMP, LYNX1, MEGF10, NCAM1, NCAM2, NEGR1, NEO1, NFASC, NPC2, NPTX1, NPTXR, NRCAM, NRXN1, NTM, OMG, PCDH1, PCSK1N, PEBP4, PGLYRP2, PI16, PKM, PLG, POMGNT1, PTPRN2, QDPR, QSOX1, RNASE1, RNASET2, RTN4RL2, SCG2, SCG3, SERPINA3, SERPINA4, SERPIND1, SERPINF1, SERPING1, SEZ6L2, SOD3, SPARCL1, SPP1, SULF2, TIMP1, TMEM132A, TPP1, TTR, VGF, VTN, WFIKKN2, XYLT1
